Paper: PMC4981535
Source: Rummagene, which extracts columns of genes from supplementary tables. Genes are given as human symbols even where the study used another organism, and not in the table's order.

Column: v1.xml-Table_7-chr
Genes (14): CA1, SLC19A3, ZNF736, SLC8A1, KRTAP5-9, POLG, MELTF, PLEKHA7, DIAPH3, ENAM, ANO10, AFAP1L1, ETV3L, MGA
